Paper: PMC8118623
Gene lists read by software from the paper's tables and supplementary files (Rummagene). Names were converted to human gene symbols, whatever the organism studied; row order is not kept.

Column: mmc2.xlsx-Table_S1B_-_Vpr_library_sgRNAs-Gene_ID
Caption: containing 10 independent sgRNAs per gene, as well as 340 control sgRNAs (Figure 2A; **Table S1**)  Table S1. Vpr target sgRNA library composition, related to Figure 2
Genes (1211): AAGAB, AAMP, AAR2, ABTB2, ACAT1, ACBD3, ACOD1, ACOT9, ACTA2, ACTB, ACTBL2, ACTC1, ACTG1, ACVR1B, ACVR2B, ACVRL1, ADAM28, ADAMDEC1, ADAT3, ADCY3, ADPRH, ADSS2, AFAP1, AGRN, AHDC1, AHR, AHSA1, AIF1, AIFM1, AIM2, AK2, AKAP1, AKAP7, AKAP8, AKAP8L, AKNA, ALDH1A2, ALDOA, ALDOC, ALG12, ALKBH2, ALMS1, ALYREF, AMD1, AMMECR1, AMPD3, ANKRD36, ANKS6, ANLN, ANP32B, ANTXR2, ANXA3, APEX2, APOBEC3A, APOBEC3B, APOBEC3C, APOBEC3D, APOBEC3F, APOBEC3G, APOL1, APOL2, APOL3, ARF3, ARG2, ARHGAP11A, ARHGDIB, ARHGEF11, ARID5B, ASH1L, ASNS, ASPHD2, ASPM, ASS1, ATAD2, ATAD5, ATF1, ATF3, ATP5F1A, ATP5F1B, ATP5F1D, ATP5PB, ATXN7, ATXN7L3, AURKA, AURKB, AZGP1, B2M, B4GALT5, BAX, BAZ1B, BAZ2A, BBC3, BBS4, BBX, BCAR1, BCL2, BCL2L1, BCL3, BCL9, BCLAF3, BCOR, BHLHE40, BIK, BIN1, BLM, BLZF1, BMF, BMS1, BNIP2, BNIP3, BRIP1, BST2, BYSL, C16orf54, C18orf21, C19orf53, C1QBP, C1orf35, C2, C3, C8orf33, C9orf40, CACNB1, CALHM6, CALML5, CAND2, CAPG, CAPRIN1, CASP14, CASP7, CASP8, CASTOR1, CAV1, CBFA2T3, CBLB, CBX3, CBX4, CBX6, CBX7, CCAR2, CCDC137, CCDC15, CCDC59, CCL1, CCL20, CCL3, CCL4, CCL5, CCL8, CCNA2, CCNB1, CCNB2, CCND3, CCNE1, CCNE2, CCNT1, CCR4, CD164, CD1D, CD226, CD274, CD276, CD28, CD320, CD33, CD38, CD3E, CD4, CD40, CD44, CD70, CD80, CD83, CD84, CD86, CDC20, CDC25C, CDCA2, CDCA5, CDCA7, CDCA8, CDK13, CDK4, CDK9, CDKN1A, CEBPB, CEBPG, CENATAC, CEP20, CEP55, CFAP36, CFDP1, CFLAR, CGAS, CHAF1A, CHCHD10, CHCHD2, CHD6, CHEK2, CHST11, CIRSR, CKAP2, CKB, CKS1B, CKS2, CLIC1, CLK1, CLK4, CLTC, CLUH, CNBP, CNIH1, CNOT12, COA5, COBLL1, COCH, COPS6, COQ10B, CORO2B, CPEB2, CRAMP1, CREB1, CREBBP, CRLF2, CSNK1G2, CTCF, CTSL, CUEDC1, CUL4A, CWC25, CXCL10, CXCL11, CXCL8, CXXC5, CYC1, CYGB, CYTH4, CYTIP, DCAF1, DCD, DCLRE1A, DCLRE1B, DCP1A, DCUN1D3, DDA1, DDB1, DDIT3, DDX20, DDX21, DDX24, DDX27, DDX31, DDX52, DDX54, DDX60, DHDDS, DHX58, DICER1, DIMT1, DLGAP5, DNAJB2, DNAJB4, DNAJB5, DNAJB6, DNAJC24, DNAJC7, DNHD1, DNM1L, DNM3, DNTTIP1, DNTTIP2, DPH2, DPH7, DPP4, DSC1, DSG1, DSG2, DUOX2, DUSP1, DUSP11, DUSP7, DYNC2I1, E2F2, E2F8, EBI3, ECE1, ECI1, ECT2, EEF2, EFCAB14, EFNB1, EIF4E, EIF4EBP1, EIF4EBP3, EIF5A, ELF4, ELK3, ELOA, EME1, EMG1, ENDOD1, ENKD1, EP300, EPHB2, EPSTI1, ERCC8, ERF, ERICH1, ESCO1, ESCO2, ESRRA, ESS2, ETFA, ETFB, ETHE1, ETS1, ETV3, EVPL, EXO1, EXOSC10, EZR, F11R, F2R, FABP5, FADS3, FAIM, FAM110A, FAM117A, FAM162A, FAM184B, FAM204A, FAM53B, FAM53C, FAR2, FBRSL1, FBXL19, FBXL4, FBXO42, FBXO5, FBXW11, FCGR3A, FDFT1, FHL2, FIZ1, FLG, FLG2, FLT3, FNDC3A, FOSL2, FOXB1, FOXM1, FSAF1, FTH1, FTL, FYTTD1, GALNT13, GAPDH, GATA3, GBP4, GBP5, GBP7, GCH1, GEMIN2, GEMIN4, GEMIN6, GEMIN7, GEMIN8, GEN1, GFI1, GHITM, GIMAP8, GLCCI1, GLUD2, GLUL, GMNN, GNA11, GNA13, GNA15, GNG10, GNL2, GNL3L, GNS, GPATCH4, GPBP1, GPI, GPR183, GPSM2, GPT2, GRB10, GRPEL2, GSDMA, GSE1, GSK3B, GSTK1, GSTM3, GTF2B, GTF2F2, GTF2IRD2, GTF3A, GTPBP2, GTPBP4, GTSE1, GTSF1, GZF1, H1-0, H1-10, H2AC4, H2BC3, H2BC9, H3C15, HADHA, HAPLN3, HASPIN, HAVCR2, HDGF, HECA, HELZ2, HERC5, HERC6, HHEX, HIP1R, HJURP, HLTF, HNRNPA1, HNRNPA3, HNRNPD, HNRNPH1, HNRNPK, HPRT1, HRH1, HSD17B10, HSF2, HSH2D, HSPA1A, HSPD1, ICAM1, ICAM4, ICAM5, IDH2, IDO1, IFI16, IFI27, IFI30, IFI6, IFIT1, IFIT2, IFIT3, IFNG, IFRD1, IFRD2, IGFBP2, IGFBP4, IGLL1, IGSF8, IKZF1, IKZF5, IL10, IL12A, IL12B, IL1RAP, IL2, IL21R, IL32, IL3RA, IL4, IL6, ILF3, INCENP, ING2, IRAK2, IRF1, IRF2BP2, IRF3, IRX3, IRX4, ISG15, ISG20, ISG20L2, ISOC2, ITGB7, ITK, IVNS1ABP, JAK2, JAK3, JPH1, JUNB, JUND, KANSL2, KCTD18, KDM3A, KDM5B, KDM6B, KEAP1, KIAA0586, KIAA1143, KIF11, KIF18A, KIF18B, KIF20A, KIF22, KIF23, KIF2C, KIFC1, KITLG, KLF13, KLF16, KMT2A, KMT5A, KNOP1, KPNA1, KPNA2, KPNA4, KRCC1, KRT16, KRT2, KRT27, KRT72, KRT77, KRT78, KRT80, LAMP1, LAMP3, LAMP5, LAPTM4A, LAPTM5, LARP4B, LCP2, LEF1, LENG1, LETM1, LGALS3BP, LGALSL, LILRA6, LILRB2, LILRB3, LILRB4, LLPH, LMNA, LMNB1, LMNB2, LMTK2, LRP10, LRP12, LRRC45, LRRK2, LSP1, LTV1, LYL1, MACF1, MACIR, MAFB, MALT1, MAML1, MAP1LC3A, MAP2K2, MAP3K11, MAP4K4, MAPK6, MARCHF7, MARF1, MASTL, MAZ, MB21D2, MBD1, MBD4, MBD6, MCM10, MCM9, MCPH1, MCRIP2, MDFIC, MDH2, MDM4, MEIS2, MFN2, MGRN1, MGST3, MID1IP1, MIDEAS, MIER3, MIF, MKI67, MKNK2, MMP1, MMP14, MND1, MNT, MOB3C, MPP1, MRFAP1, MSC, MSH2, MSH6, MSL1, MSL2, MSL3, MSN, MSX2, MT2A, MT3, MTBP, MUS81, MVB12A, MX1, MX2, MYB, MYBL2, MYC, MYL6, MYNN, MYO1B, MYO1G, N4BP1, N4BP2L2, NACA, NAMPT, NCCRP1, NCF2, NCF4, NCOA3, NDOR1, NECTIN1, NEFM, NEIL2, NEIL3, NEK2, NET1, NEU3, NFAT5, NFIC, NFKB1, NHEJ1, NHERF2, NIFK, NINJ1, NIPSNAP3B, NKAPD1, NME1, NOB1, NOC4L, NOCT, NOL12, NOL6, NOL7, NOLC1, NOP14, NOP16, NOP53, NOTCH1, NPM1, NR3C1, NR4A1, NR4A3, NRIP1, NRP1, NRP2, NRROS, NSA2, NSD1, NSF, NSUN5, NT5C2, NT5C3A, NT5E, NTHL1, NTRK1, NUB1, NUDC, NUDT5, NUF2, NUFIP1, NUMA1, NUMBL, NUP153, NUP42, NUP54, NUSAP1, NUTF2, OAS1, OASL, OBI1, OPTN, OTUD7B, OTX1, PA2G4, PACSIN3, PAICS, PALB2, PAPSS2, PARL, PARP12, PARP8, PATJ, PATZ1, PBK, PCBP1, PCGF1, PCLAF, PCMTD1, PCNA, PCNX3, PCSK6, PDE5A, PDIA3, PDLIM4, PDLIM7, PDP2, PEAK1, PELI1, PFKFB4, PFN1, PGAM1, PGAP2, PGK1, PHB1, PHF11, PHF2, PHF8, PIGL, PILRA, PINX1, PJA2, PLD3, PLD6, PLEKHD1, PLEKHG3, PLEKHO1, PLEKHO2, PLK1, PLS3, PLXND1, PML, PNO1, POLDIP3, POLE4, POLH, POLK, POLM, POLR1G, POLR3K, POP5, PPFIA1, PPFIA3, PPIA, PPM1H, PPP2CA, PPP2CB, PPP2R1A, PPP2R1B, PPP2R2A, PPP2R2B, PPP2R3A, PPP2R5A, PPP2R5B, PPP2R5C, PPP2R5D, PPP2R5E, PRDM15, PRDM2, PRDM8, PRKAR1B, PRPF40B, PRR12, PRR14, PRR14L, PRSS21, PSAT1, PSMB7, PSMC3IP, PTGS2, PTPA, PTTG1, PTTG1IP, PWP1, PWWP2B, PYCR1, PYCR2, PYROXD1, R3HCC1L, RAB20, RAB24, RAD21, RAD23A, RAD51, RAD51AP1, RAD54B, RAD54L, RAI1, RALY, RAP1GAP, RAVER1, RAVER2, RB1, RBBP8, RBIS, RBM28, RBM42, RBM48, RCL1, RDH10, RDX, RECQL4, RECQL5, RELA, RELB, RESF1, REV3L, REXO1, RHEX, RIGI, RIOK2, RIOK3, RIPK1, RIT1, RMP64, RND3, RNF10, RNF114, RNF138, RNF149, RNF168, RNF169, RNF187, RNF41, RNF8, RPF2, RPL10, RPL11, RPL13, RPL18A, RPL22L1, RPL23A, RPL24, RPL29, RPL30, RPL32, RPL36, RPLP0, RPS10, RPS15, RPS19BP1, RPS21, RPS24, RPS27, RPS28, RPS4X, RPS6KC1, RRM1, RRM2, RRP12, RRP36, RRP7A, RRP8, RRS1, RSAD2, RSBN1, RSL24D1, RTL10, RTN4, RUNDC1, RUNX2, RUNX3, S100A8, S100PBP, SAMSN1, SAR1A, SASS6, SBSN, SCARA3, SCARB1, SCARB2, SCNM1, SDAD1, SDHA, SDS, SECISBP2, SECTM1, SELPLG, SEMA7A, SENP1, SENP5, SENP6, SEPTIN4, SERBP1, SERF2, SERINC5, SERP1, SERPINB12, SERPINB2, SERPINE1, SERPING1, SESN2, SETD2, SETD5, SF3B2, SF3B6, SGF29, SGO1, SH2B3, SH2D2A, SH2D4A, SHCBP1, SHQ1, SIGLEC1, SIMC1, SINHCAF, SIT1, SKA1, SKA3, SLAMF7, SLBP, SLC16A10, SLC19A1, SLC1A5, SLC25A12, SLC25A26, SLC25A4, SLC25A5, SLC29A1, SLC37A2, SLC38A1, SLC39A3, SLC43A2, SLC5A3, SLC7A1, SLC7A11, SLC7A5, SLC9A1, SLF1, SLFN5, SLIT1, SLX9, SMARCA5, SMC1A, SMC1B, SMC3, SMN1, SMNDC1, SMUG1, SNAPC1, SNRNP25, SNRNP48, SNRPB, SNRPB2, SNRPD2, SNRPD3, SNRPE, SNW1, SOD1, SOD2, SOX12, SP100, SPAG5, SPAG7, SPAG9, SPATS2, SPI1, SPN, SPRY1, SPRYD3, SPTY2D1, SQSTM1, SRC, SS18L1, SS18L2, SSB, STAT4, STK17A, STK38L, STK39, STOML2, STRBP, STX11, STXBP5, STXBP5L, SUCLG1, SURF6, SYTL2, TACC3, TADA2A, TAF1A, TAF1B, TAF1C, TAF1D, TAF7, TAGAP, TAGLN2, TAP1, TAPBPL, TARBP1, TARDBP, TBP, TCEA3, TCF12, TCF3, TCF7, TCF7L2, TENT2, TENT4A, TENT4B, TENT5A, TERT, TESMIN, TET2, TF, TFAP4, TFDP2, TFE3, TFPI, TFRC, TGFB1, TGFBI, TGIF2, TGM2, TGM3, TGOLN2, THAP11, THAP12, THAP4, THEMIS2, TICRR, TIMM13, TIMM17A, TIPE1, TK1, TKT, TLK2, TLR4, TM7SF3, TMA16, TMEM154, TMEM62, TMSB10, TNF, TNFAIP2, TNFRSF8, TNFSF10, TNIP1, TOB1, TOMM22, TOMM34, TOP2A, TOR3A, TPI1, TPM1, TPM3, TPX2, TRAF1, TRAFD1, TRANK1, TRIB3, TRIM26, TRIM28, TRMT1, TRPM7, TSHZ1, TSPAN7, TSPYL1, TSTD2, TTC19, TTC21B, TTC28, TTF1, TTK, TUBB3, TYMS, TYW1, UBE2C, UBL3, UBN2, UCP2, UNC93B1, UQCC3, USP11, USP18, USP44, USP54, USPL1, UTP11, UTP14A, UTP20, UTP25, VDAC1, VDAC2, VIM, VPS9D1, VRK2, WARS1, WEE1, WRN, WT1, YWHAE, YWHAG, YWHAH, YWHAQ, YWHAZ, YY1AP1, ZBED4, ZBED5, ZBED6, ZBTB11, ZBTB17, ZBTB43, ZC3H10, ZC3H12A, ZC3H3, ZC3H6, ZC3HAV1, ZCCHC4, ZCCHC7, ZCCHC9, ZDHHC21, ZFAND3, ZFAND6, ZFC3H1, ZFP1, ZFP36, ZFP36L2, ZFP64, ZFPM1, ZGPAT, ZGRF1, ZHX1, ZMIZ2, ZMYM6, ZNF101, ZNF107, ZNF121, ZNF124, ZNF146, ZNF16, ZNF160, ZNF184, ZNF22, ZNF24, ZNF250, ZNF260, ZNF267, ZNF273, ZNF276, ZNF281, ZNF316, ZNF317, ZNF324, ZNF326, ZNF367, ZNF385A, ZNF407, ZNF408, ZNF414, ZNF417, ZNF430, ZNF431, ZNF432, ZNF438, ZNF440, ZNF444, ZNF445, ZNF451, ZNF460, ZNF462, ZNF468, ZNF48, ZNF512, ZNF512B, ZNF521, ZNF543, ZNF548, ZNF552, ZNF562, ZNF564, ZNF574, ZNF581, ZNF593, ZNF597, ZNF627, ZNF629, ZNF644, ZNF653, ZNF668, ZNF669, ZNF670, ZNF672, ZNF684, ZNF7, ZNF701, ZNF714, ZNF746, ZNF764, ZNF770, ZNF773, ZNF776, ZNF777, ZNF780A, ZNF787, ZNF792, ZNF799, ZNF8, ZNF808, ZNF813, ZNF839, ZNF845, ZNF865, ZNFX1, ZNHIT3, ZNRD2, ZNRF1, ZSCAN25, ZSCAN29, ZUP1, ZXDB

Column: mmc3.xlsx-Table_S2_-_sgRNA_sequences-Gene_ID
Caption: pKLV-U6-sgRNA.pGK-Puro-2A-BFP; see sgRNA sequences in **Table S2**  Table S2. sgRNA sequences used for individual gene knockout, related to Figures 2 and 3
Genes (16): B2M, MPHOSPH8, NSMCE1, NSMCE2, NSMCE3, NSMCE4A, PPHLN1, RAD18, RNF168, RNF8, SLF1, SLF2, SMC5, SMC6, TASOR, ZNF638
